Paper: PMC10057774
Gene lists read by software from the paper's tables and supplementary files (Rummagene). Names were converted to human gene symbols, whatever the organism studied; row order is not kept.

Column: jcdd-10-00104.nxml--P_LP_Variant_Identified_in
Genes (5): BAG3, TTN, NKX2-5, RBM20, LMNA

Column: jcdd-10-00104.nxml--Variant
Genes (8): TNNT2, PKP2, TNNI3, MYBPC3, TTN, MYH7, ACTN2, GATA5
